Source: Rummagene, which extracts columns of genes from supplementary tables. Genes are given as human symbols even where the study used another organism, and not in the table's order.

Genes (968): AARS1, ABCB9, ACADVL, ACO2, ACP5, ACSS1, ACTG1, ADA, ADA2, ADI1, ADRM1, ADSL, AHNAK, AIF1, AIM2, AK3, AKR1A1, AKR1C3, ALDH1A1, ALDOA, ALG1, ALG3, ALG5, AMD1, ANAPC11, ANKRD28, ANP32B, ANXA1, ANXA2, ANXA5, AP3D1, APEX1, APOBEC3B, APOBEC3C, APOBEC3G, AQP3, ARF1, ARF4, ARFGAP3, ARL2, ARL4C, ARL6IP1, ARMCX3, ARMH1, ARPC1B, ARPC5L, ARRB2, ARSA, ATF4, ATF5, ATOX1, ATP5F1A, ATP5F1B, ATP5F1C, ATP5MC1, ATP5MC2, ATP5MC3, ATP5ME, ATP5MF, ATP5MG, ATP5MK, ATP5PF, ATP6V0B, ATP8B4, ATRAID, AUP1, AURKAIP1, B2M, B4GALT3, BAALC, BAK1, BANK1, BCKDK, BCL11B, BCL2A1, BCL7A, BEX3, BEX4, BID, BIK, BIRC3, BLK, BLVRB, BSG, BST2, BTF3, BTG1, BUD23, BZW2, C12orf75, C12orf76, C1orf162, CALCOCO2, CALHM6, CALM1, CALM3, CALR, CALU, CAMLG, CANX, CAPG, CAPN2, CAPZA2, CASP2, CASP3, CAT, CAV1, CCDC167, CCDC32, CCDC50, CCNC, CCNG1, CCPG1, CCR10, CCR7, CCT2, CCT4, CCT6A, CCT8, CD164, CD2, CD22, CD247, CD27, CD2BP2, CD302, CD320, CD34, CD37, CD38, CD3D, CD3E, CD3G, CD59, CD6, CD63, CD69, CD7, CD72, CD79B, CD82, CD83, CD84, CD99, CDK2AP2, CDK6, CDV3, CERS2, CFLAR, CHCHD2, CHD1L, CHID1, CHMP1B, CHMP2A, CHMP4B, CHP1, CHPF, CHST12, CHST2, CIAO2B, CISD2, CITED2, CKAP4, CKLF, CLDND1, CLEC11A, CLIC1, CLMB, CLNS1A, CLPTM1L, CLTA, CLU, CMTM3, CNP, CNPY2, CNRIP1, COMMD3, COMT, COPB2, COPE, COPG1, COPZ1, COTL1, COX5A, COX6A1, COX6B1, COX6C, COX7A2, COX7B, COX8A, COXFA4, CPA3, CPPED1, CREB3L2, CREG1, CRELD2, CRHBP, CRIP1, CSF3R, CSNK1A1, CST3, CST7, CTNNBL1, CTSD, CTSH, CTSW, CUEDC2, CUTA, CXCR4, CYB561A3, CYBA, CYC1, CYTL1, DAD1, DCPS, DCTN2, DDAH2, DDIT4, DDOST, DEF6, DEPTOR, DERL1, DERL2, DERL3, DESI1, DNAJB1, DNAJB11, DNAJB6, DNAJB9, DNAJC1, DNAJC15, DNAJC3, DNM2, DOK2, DPP7, DRAP1, DSTN, DTD1, DUSP1, DUSP23, DUT, DYNLL1, DYNLRB1, EAF2, EBPL, ECH1, EDEM1, EDEM2, EDF1, EGFL7, EIF2S2, EIF3D, EIF3E, EIF3L, EIF3M, EIF4A1, EIF4G1, EIF5A, EIF5B, ELL2, ELMO1, ELOB, EMC7, EMP1, EMP3, ENO1, ENTPD1, EPRS1, EPSTI1, EREG, ERGIC2, ERGIC3, ERLEC1, ERN1, ERP44, ESD, ETS1, ETS2, FAM117A, FBH1, FBL, FBXO7, FBXW7, FCER1A, FCER1G, FCER2, FCRL1, FDX1, FGFR1OP2, FHL1, FKBP11, FKBP2, FKBP8, FNDC3B, FOXP1, FRMD4B, FUT8, FXYD5, FYB1, FYN, GALNT2, GAPDH, GATA1, GATA2, GATD3, GGCT, GGH, GHITM, GIMAP1, GIMAP7, GLRX, GLT8D1, GLUL, GMFG, GMPPA, GNA15, GNAQ, GNG5, GNG7, GNL3, GORASP2, GPAA1, GPR183, GPRC5D, GPX1, GSPT1, GSTP1, GTF2I, GUK1, GUSB, GYPC, GZMA, GZMK, GZMM, H1-0, H1-10, H1-2, H2AC18, H2AZ1, H2AZ2, H2BC21, H3-3A, H4C3, HACD1, HAX1, HBD, HCST, HDAC2, HDLBP, HEBP1, HEMGN, HERPUD1, HIBCH, HINT1, HLA-A, HLA-B, HLA-C, HLA-DMB, HLA-DOB, HLA-DQA1, HLA-DQA2, HLA-DRA, HM13, HMG20B, HMGA1, HMGB1, HMOX2, HNRNPA1, HNRNPD, HOXA9, HPGDS, HPRT1, HSBP1, HSD17B10, HSD17B11, HSD17B8, HSP90AB1, HSP90B1, HSPA5, HSPA8, HSPD1, HVCN1, HYOU1, ICAM2, ICAM4, ID1, ID2, IDH2, IER2, IFI27, IFI27L2, IFI35, IFI6, IFITM1, IFITM3, IFNAR1, IFNAR2, IFTAP, IGF2BP2, IGFBP7, IGLL1, IGLL5, IL18, IL1B, IL32, IL4R, IL7R, IMPDH2, IQGAP2, IRF4, IRF7, ISG15, ISG20, ISOC2, ISYNA1, ITGB1, ITGB7, ITM2A, ITM2C, JCHAIN, JSRP1, JTB, JUNB, KDELR1, KDELR2, KDM5B, KHDRBS1, KLF13, KLRB1, KRTCAP2, LAIR1, LAIR2, LAMTOR1, LAP3, LAPTM4A, LAPTM4B, LAPTM5, LAT, LCK, LDHA, LDHB, LEF1, LEPROT, LEPROTL1, LGALS1, LGALS3, LILRB4, LIMS1, LITAF, LMAN1, LMAN2, LMNA, LMO2, LMO4, LRPAP1, LRRC59, LRRFIP2, LSM2, LSP1, LST1, LTB, LY86, LYAR, LYL1, LYSMD2, LYZ, MACROH2A1, MAGT1, MAL, MAN1A1, MANEA, MANF, MAPKAPK3, MARCKS, MBOAT7, MCL1, MCUR1, MDH2, MDK, MEF2C, MEI1, MESD, MEST, METAP2, METTL9, MFF, MGAT1, MGAT2, MGST1, MGST2, MGST3, MIF, MINPP1, MLEC, MLLT3, MLLT6, MPC1, MPG, MPP1, MPST, MRPL12, MRPL16, MRPL20, MRPL22, MRPL23, MRPL36, MRPL40, MRPL41, MRPL45, MRPL51, MRPL52, MRPS12, MRPS14, MRPS34, MS4A1, MSI2, MSRB3, MT2A, MTDH, MTHFD2, MTHFD2L, MTURN, MX1, MXD4, MYB, MYBL2, MYDGF, MYL12A, MYL6, MZB1, MZT2B, NAA38, NACA, NANS, NAPA, NCF1, NCLN, NCOA4, NDUFA1, NDUFA11, NDUFA13, NDUFA6, NDUFA8, NDUFA9, NDUFAB1, NDUFAF3, NDUFB10, NDUFB11, NDUFB2, NDUFB3, NDUFB4, NDUFB5, NDUFB6, NDUFB7, NDUFC2, NDUFS4, NDUFS5, NDUFS6, NDUFS8, NDUFV2, NENF, NEU1, NFE2, NFKBIA, NFKBIZ, NHERF1, NIBAN3, NIPSNAP3A, NME1, NME4, NMI, NOL7, NOMO1, NONO, NOP10, NOSIP, NPDC1, NPIPB15, NPM1, NPM3, NPR3, NRBP1, NRDC, NREP, NRIP1, NUCB1, NUCB2, NUDT22, NUDT5, OAS1, OLA1, ORC4, OS9, OST4, OSTC, P2RX1, P4HB, PABPC1, PABPC4, PARM1, PBX1, PCLAF, PDIA3, PDIA4, PDIA5, PDIA6, PDXK, PDZD8, PEBP1, PERP, PFDN4, PGAM1, PGRMC2, PHACTR1, PHACTR4, PHGDH, PHPT1, PHTF1, PIM2, PLAAT2, PLAAT3, PLAAT4, PLD3, PLPP5, PMVK, POLR1D, POLR2L, POMP, POU2AF1, PPA1, PPIB, PRDM1, PRDX1, PRDX2, PRDX3, PRDX4, PRDX5, PRDX6, PREB, PRELID1, PRKACB, PRKCH, PRMT1, PRSS57, PSAP, PSENEN, PSMA1, PSMA3, PSMA4, PSMA5, PSMB1, PSMB2, PSMB3, PSMB6, PSMB7, PSMB8, PSMC3, PSMD4, PSMD7, PSMD8, PSME1, PSME2, PSTPIP2, PTGER2, PTGER4, PTMS, PTRHD1, PTTG1, PTTG1IP, PYHIN1, RAB13, RAB32, RAB34, RAB37, RAB5IF, RABAC1, RACK1, RALY, RBIS, RBL2, RBX1, REC8, REEP5, RER1, RGCC, RGS1, RGS10, RHEX, RHOH, RNF130, RNF181, RNF24, ROMO1, RORA, RPL24, RPL3, RPL36A, RPL36AL, RPL5, RPL6, RPL7, RPL7A, RPLP0, RPN1, RPN2, RPS19BP1, RPS2, RPS24, RPS26, RPS27L, RPS3, RPS3A, RPS4X, RPS6, RPS6KB2, RPS9, RRBP1, RSL1D1, RTN3, RTN4, RTRAF, RUNX3, S100A10, S100A11, S100A4, S100A6, S100A8, S100A9, S1PR4, SAMHD1, SAR1B, SCAMP2, SCAND1, SCCPDH, SCFD1, SCIMP, SDCBP, SDF2L1, SDF4, SDHA, SEC11A, SEC11C, SEC13, SEC14L1, SEC24D, SEC61A1, SEC61B, SEC61G, SEC63, SEL1L, SEL1L3, SELENOK, SELENOS, SELENOT, SELL, SELPLG, SEMA4A, SEPTIN11, SEPTIN6, SERF2, SERINC3, SERP1, SERPINB1, SERPINB6, SERPINE2, SF3B5, SFT2D1, SH2D1A, SH3GLB1, SHMT2, SIL1, SLAMF1, SLAMF7, SLC1A4, SLC1A5, SLC25A3, SLC25A4, SLC2A3, SLC35B1, SLC38A10, SLC38A5, SLC39A3, SLC39A7, SLC39A8, SLC3A2, SLC40A1, SLC44A1, SLFN5, SLIRP, SMARCB1, SMIM14, SMIM24, SMIM26, SND1, SNRPD1, SNRPE, SOCS2, SOD2, SOX4, SPATS2, SPCS1, SPCS2, SPCS3, SPINK2, SPINT2, SPN, SPTSSA, SRGN, SRM, SRP19, SRP54, SRP68, SRP72, SRPRA, SRPRB, SRSF3, SRSF6, SRSF9, SSBP2, SSR1, SSR2, SSR3, SSR4, ST13, ST6GALNAC4, STAT1, STING1, STMN1, STMN3, STMP1, STOM, STOML2, STT3A, STT3B, STX11, SUB1, SUMO2, SUN2, SURF1, SURF4, TACC3, TAF1D, TAGAP, TALDO1, TAP1, TAPBP, TAPBPL, TC2N, TCEAL4, TCEAL8, TCEAL9, TCF7, TCL1A, TECR, TENT5C, TESPA1, TFDP2, TIFA, TIMCC, TIMM13, TIMM17A, TIMM8B, TIMP1, TKT, TLR10, TM7SF3, TM9SF2, TMBIM6, TMC6, TMCO1, TMED10, TMED2, TMED3, TMED4, TMED5, TMED9, TMEM123, TMEM147, TMEM14C, TMEM167A, TMEM179B, TMEM208, TMEM214, TMEM258, TMEM50A, TMEM59, TMSB10, TNFAIP3, TNFRSF13B, TNFRSF17, TNFSF13B, TOB1, TOP1, TOR3A, TPGS2, TPI1, TPM1, TPM4, TPRKB, TPST2, TRABD, TRADD, TRAF3IP3, TRAM1, TRAPPC3, TRAT1, TRIB1, TRMT112, TSC22D1, TSC22D3, TSPAN13, TSPAN2, TSPO, TUBB, TUFM, TXN, TXNDC11, TXNDC15, TXNDC5, TYMP, TZMP1, UAP1, UBA5, UBE2G1, UBE2J1, UBE2L3, UBXN4, UFC1, UFD1, UFM1, UQCRC2, UQCRH, UQCRQ, UROD, USO1, USP22, USP48, VAMP5, VAMP8, VARS1, VCP, VIM, VKORC1, VOPP1, VPREB3, VSIR, WARS1, WDR45, XBP1, YBX3, YIF1A, YIF1B, YPEL5, YWHAE, YWHAQ, ZBP1, ZBTB16, ZBTB38, ZFAND1, ZFP36L2, ZNF22, ZNF331, ZNF385D, ZNF428, ZNF593, ZNF706, ZNHIT1, ZYX
Column: 41598_2025_93872_MOESM4_ESM.xlsx-1051_DEGs-Unnamed_7

Genes (2085): AAK1, AATF, ABCE1, ABHD14A, ABHD14B, ABHD17A, ABI1, ABI3, ABTB1, ACAA1, ACAA2, ACAP1, ACAP2, ACAT1, ACAT2, ACBD6, ACO2, ACP1, ACTB, ACTG1, ACTL6A, ACTN1, ACTR10, ACTR2, ACYP1, ACYP2, ADA, ADA2, ADAM17, ADAR, ADGRG1, ADI1, ADIPOR1, ADPRM, ADSL, AGPAT1, AGTRAP, AHNAK, AHSA1, AIF1, AIMP1, AIP, AKAP13, AKIRIN1, AKIRIN2, AKNA, AKR1B1, AKT2, AKTIP, ALDH2, ALDOA, ALKBH3, ALOX5, ALOX5AP, AMD1, AMFR, AMPD2, ANAPC16, ANAPC5, ANKRD12, ANKRD36, ANKRD36C, ANKRD39, ANTKMT, ANXA1, ANXA11, ANXA2, ANXA2R, ANXA5, ANXA6, ANXA7, AOAH, AP2A2, AP2M1, AP2S1, AP3M2, APBB1, APBB1IP, APLP2, APMAP, APOBEC3A, APOBEC3C, APOBEC3G, APOL2, APOL3, APP, APRT, ARF1, ARF3, ARF4, ARF6, ARFGAP2, ARGLU1, ARHGAP1, ARHGAP15, ARHGAP25, ARHGAP30, ARHGAP9, ARHGDIA, ARHGDIB, ARHGEF1, ARHGEF40, ARID4B, ARID5B, ARL2BP, ARL4A, ARL4C, ARL6IP4, ARL6IP5, ARL6IP6, ARL8B, ARMCX3, ARMCX6, ARMH1, ARPC1B, ARPC3, ARPC5, ARPC5L, ARRB1, ARRB2, ARRDC1, ARRDC2, ASAH1, ASB8, ASGR1, ASH2L, ASTE1, ATAD1, ATF3, ATF7IP2, ATG3, ATIC, ATM, ATOX1, ATP1A1, ATP1B3, ATP2A3, ATP2B1, ATP2C1, ATP5F1A, ATP5F1B, ATP5F1D, ATP5F1E, ATP5IF1, ATP5MC2, ATP5ME, ATP5MF, ATP5MG, ATP5MK, ATP5PD, ATP6V0B, ATP6V0E2, ATP6V1E1, ATRX, ATXN2L, ATXN7, AUP1, AURKAIP1, B2M, B3GAT2, BBC3, BBLN, BCAS2, BCAS4, BCL11B, BCL2, BCL2A1, BCL2L1, BET1, BEX2, BEX3, BEX4, BICD2, BID, BIN1, BIN2, BIRC3, BLOC1S1, BLOC1S4, BLOC1S6, BLVRA, BLVRB, BNIP2, BOLA3, BORCS7, BRD3, BRI3, BRIX1, BST2, BTF3, BTF3L4, BTG1, BTG2, BTK, BTN3A1, BTN3A3, BUB3, BUD23, BZW1, C12orf57, C12orf75, C12orf76, C16orf54, C19orf38, C19orf53, C1QBP, C1orf162, C3AR1, C5AR1, C6orf47, C9orf72, C9orf78, CABIN1, CACYBP, CALCOCO2, CALHM2, CALHM6, CALM1, CALM2, CALM3, CALR, CAMK1, CAMK4, CAMLG, CAMTA1, CAND1, CAP1, CAPG, CAPN1, CAPNS1, CAPZA2, CAPZB, CARD11, CARD16, CARD19, CARS1, CASP1, CASP3, CASP8, CAT, CBX5, CCDC107, CCDC167, CCDC25, CCDC59, CCDC66, CCDC85B, CCDC88A, CCDC90B, CCL3, CCL4, CCL5, CCND2, CCND3, CCNG1, CCNI, CCNL1, CCPG1, CCR1, CCR7, CCS, CCSER2, CCT2, CCT3, CCT4, CCT7, CCT8, CCZ1B, CD14, CD151, CD163, CD2, CD247, CD27, CD28, CD300A, CD300E, CD300LF, CD302, CD320, CD33, CD36, CD37, CD3D, CD3E, CD3G, CD4, CD44, CD47, CD48, CD5, CD52, CD53, CD55, CD6, CD68, CD69, CD7, CD74, CD79B, CD81, CD83, CD86, CD8A, CD8B, CD96, CD99, CDA, CDC16, CDC25B, CDC26, CDC37L1, CDC42SE2, CDIP1, CDIPT, CDK17, CDK2AP2, CDK4, CDKN1A, CDKN1B, CDKN2D, CEBPB, CEBPD, CEBPZ, CENPT, CERK, CERS2, CFD, CFDP1, CFLAR, CFP, CGGBP1, CGRRF1, CHCHD2, CHCHD7, CHD9, CHI3L2, CHIC2, CHMP1A, CHMP1B, CHMP6, CHMP7, CHP1, CHURC1, CIAO2A, CIB1, CIMAP1B, CIRBP, CISH, CITED2, CKAP2, CKLF, CKS1B, CLDND1, CLEC12A, CLEC2B, CLEC2D, CLEC4A, CLEC4E, CLEC7A, CLIC1, CLIC3, CLK3, CLN5, CLNS1A, CLPP, CLTA, CMAS, CMC1, CMIP, CMPK1, CMTM6, CNBP, CNIH4, CNN2, CNOT11, CNOT2, CNOT7, CNST, COMMD1, COMMD6, COMMD7, COMMD8, COMMD9, COPG1, COPS5, COPS9, COQ4, CORO1A, CORO1C, CORO7, COTL1, COX16, COX19, COX4I1, COX5A, COX5B, COX6B1, COX6C, COX7A2, COX7A2L, COX7B, COX7C, COX8A, CPNE1, CPPED1, CPVL, CRBN, CREG1, CRELD2, CREM, CRIP1, CRLF3, CRYL1, CSF1R, CSF2RA, CSF3R, CSKMT, CSNK1D, CSNK2A2, CST3, CST7, CSTA, CSTB, CTDP1, CTNNB1, CTSA, CTSB, CTSC, CTSD, CTSH, CTSS, CTSW, CTSZ, CUTA, CX3CR1, CXCL8, CXCR3, CXCR4, CYB5B, CYB5R1, CYB5R3, CYBA, CYBB, CYC1, CYCS, CYFIP2, CYLD, CYREN, CYRIB, CYTH1, CYTIP, CZIB, DAAM1, DAP, DAP3, DAPK3, DAPP1, DBF4, DBI, DBNL, DCAF12, DCK, DCLRE1C, DCPS, DCTN2, DDB2, DDIT3, DDIT4, DDT, DDX18, DDX21, DDX24, DDX27, DDX46, DDX5, DEAF1, DECR1, DEDD2, DEF6, DENND10, DENND1C, DENND2D, DERA, DGCR6L, DGKA, DGKZ, DHRS3, DHRS7, DIAPH1, DIDO1, DLST, DMAC1, DMXL2, DNAAF2, DNAJA1, DNAJA2, DNAJA3, DNAJB1, DNAJB2, DNAJB6, DNAJC19, DNAJC8, DNAJC9, DNASE2, DNPH1, DNTTIP2, DOCK10, DOK1, DOK2, DPH5, DPP4, DPP7, DPYSL2, DR1, DRAP1, DTD1, DUSP1, DUSP11, DUSP12, DUSP2, DUSP22, DUSP6, DUT, DYNLL1, DYNLRB1, DYNLT1, DYNLT3, E2F4, EAF2, EBNA1BP2, EBPL, ECH1, ECSIT, EEF1A1, EEF1B2, EEF1D, EEF1G, EEF2, EFHD2, EGLN1, EHD1, EIF1, EIF1AX, EIF2A, EIF2AK1, EIF2AK2, EIF2D, EIF2S3, EIF3A, EIF3D, EIF3E, EIF3F, EIF3G, EIF3H, EIF3K, EIF3L, EIF3M, EIF4A1, EIF4A2, EIF4A3, EIF4B, EIF4E, EIF4EBP1, EIF4G2, EIF4H, EIF5AL1, EIF5B, EIF6, ELAC2, ELF1, ELK3, ELOB, EMC3, EMC4, EMD, EML4, EMP3, ENY2, EPC1, ERG28, ERGIC2, ERGIC3, ERH, ERP29, ERP44, ERV3-1, ESD, ESYT1, ETFA, ETS1, EVI2A, EVI2B, EVL, EXOSC8, FAM107B, FAM110A, FAM120A, FAM133B, FAM162A, FAM89B, FAU, FBL, FBRS, FBXL3, FBXL5, FBXO6, FCER1G, FCGR1A, FCGR3A, FCGRT, FCHO1, FCMR, FCN1, FCRL6, FDX1, FERMT3, FGD2, FGFBP2, FGFR1OP2, FGL2, FGR, FHL3, FIBP, FKBP11, FKBP1A, FKBP8, FLAD1, FLI1, FLNA, FLT3LG, FLYWCH2, FMC1-LUC7L2, FMNL1, FNBP1, FNTA, FOS, FOSB, FOXN3, FOXP1, FPR1, FTH1, FTL, FUBP3, FUS, FYN, G0S2, G3BP1, GABARAP, GABARAPL1, GABARAPL2, GADD45A, GADD45B, GATA3, GBP1, GBP2, GBP4, GCA, GCC2, GCDH, GCLM, GDI1, GDI2, GGA1, GGNBP2, GIMAP1, GIMAP2, GIMAP4, GIMAP5, GIMAP7, GLIPR1, GLIPR2, GLRX, GLUL, GMFG, GNA13, GNAI2, GNAS, GNB5, GNG2, GNG5, GNLY, GOLGA2, GOLGA4, GON4L, GOSR1, GOSR2, GPANK1, GPATCH8, GPBAR1, GPBP1, GPR171, GPR183, GPX1, GPX4, GRAP2, GRINA, GRN, GSAP, GSDMD, GSN, GSPT1, GSTK1, GSTO1, GSTP1, GTF2IRD2B, GTF3A, GYPC, GZMA, GZMB, GZMH, GZMK, GZMM, H1-10, H1-2, H2AC18, H2AC6, H2AJ, H2BC12, H3-3A, H4C3, HACD4, HADHA, HARS1, HAUS3, HAX1, HBA1, HBEGF, HBP1, HBS1L, HCK, HCLS1, HCST, HDAC1, HDAC5, HDAC7, HDDC2, HDGF, HERPUD1, HES4, HEXB, HEXD, HEXIM1, HHEX, HIBADH, HIGD1A, HIGD2A, HIKESHI, HINT1, HK1, HLA-A, HLA-B, HLA-C, HLA-DMA, HLA-DMB, HLA-DPA1, HLA-DPB1, HLA-DQA1, HLA-DQB1, HLA-DRA, HLA-DRB1, HLA-DRB5, HLA-E, HM13, HMCES, HMG20B, HMGB1, HMGCS1, HMGN1, HMGN2, HMOX1, HMOX2, HNMT, HNRNPA0, HNRNPA1, HNRNPA1L2, HNRNPA2B1, HNRNPC, HNRNPDL, HNRNPH1, HNRNPLL, HNRNPM, HNRNPR, HNRNPUL1, HOPX, HSD17B10, HSD17B11, HSF1, HSH2D, HSP90AA1, HSP90AB1, HSP90B1, HSPA5, HSPA8, HSPA9, HSPB1, HSPD1, HSPE1, HTATIP2, HTATSF1, ICAM2, ICAM3, ICOS, ID2, IDH2, IDI1, IER2, IER3, IER5, IFI16, IFI27L2, IFI30, IFI35, IFI44, IFI44L, IFI6, IFIT1, IFIT3, IFITM1, IFITM2, IFITM3, IFNG, IFNGR2, IFRD1, IFT25, IGBP1, IGSF6, IK, IKBKG, IKZF1, IL10RA, IL10RB, IL12RB1, IL13RA1, IL16, IL1B, IL2RB, IL2RG, IL32, IL7R, ILF2, ILF3, ILK, ILKAP, IMP3, IMPDH2, ING4, INPP4B, INSIG1, INTS10, INTS11, IQGAP1, IRF1, IRF2, IRF2BP2, IRF3, IRF7, IRF8, ISCA1, ISG15, ISG20, ITFG1, ITGAL, ITGB1, ITGB2, ITGB7, ITK, ITM2B, ITSN2, JAGN1, JAK1, JAML, JARID2, JKAMP, JMJD1C, JUN, JUNB, JUND, KARS1, KAT6A, KCTD12, KCTD20, KGD4, KIF20B, KIF2A, KLF10, KLF11, KLF12, KLF2, KLF3, KLF4, KLF6, KLF7, KLHDC4, KLRB1, KLRD1, KLRG1, KMT2A, KMT2E, KRR1, KRT10, KYNU, LAG3, LAGE3, LAMP1, LAMTOR1, LAMTOR2, LAMTOR4, LAMTOR5, LAP3, LAPTM4A, LAPTM5, LARP7, LAT, LBH, LCK, LCP1, LDHA, LDHB, LDLRAP1, LEF1, LENG1, LEPROT, LEPROTL1, LETMD1, LGALS1, LGALS2, LGALS3, LGALS9, LILRA2, LILRA3, LILRA5, LILRB1, LILRB2, LILRB4, LIMD2, LIMS1, LINS1, LIPA, LITAF, LMNA, LPAR6, LPIN2, LRIF1, LRRC25, LRRC59, LRRFIP1, LRRFIP2, LSM1, LSM12, LSM2, LSM3, LSM4, LSM5, LSM6, LSM7, LSP1, LSR, LST1, LTA4H, LTB, LTBP4, LUC7L3, LY6E, LY86, LY9, LY96, LYAR, LYL1, LYN, LYPLA2, LYPLAL1, LYRM7, LYST, LYZ, M6PR, MACROH2A1, MAEA, MAFB, MAGED2, MAGOH, MAGOHB, MAL, MAP1LC3B, MAP2K3, MAP3K1, MAP3K8, MAP4K1, MAP4K2, MAPKAPK3, MAPRE2, MARCKS, MARCKSL1, MATK, MAX, MCL1, MCUB, MCUR1, MDH1, MDH2, MDM4, MEA1, MED10, MED17, MED29, MEPCE, METTL16, METTL26, METTL5, MFNG, MFSD1, MGAT1, MGAT4A, MGST1, MICOS10, MICU1, MIDN, MIF, MITD1, MKRN1, MLLT3, MLLT6, MMD, MNAT1, MNDA, MOAP1, MOB1A, MOB2, MOB3A, MORC2, MPDU1, MPEG1, MPHOSPH8, MPHOSPH9, MPI, MPP1, MRFAP1L1, MRPL1, MRPL10, MRPL14, MRPL20, MRPL23, MRPL24, MRPL43, MRPL50, MRPL54, MRPL57, MRPL58, MRPL9, MRPS26, MRPS33, MRPS35, MRPS7, MS4A6A, MS4A7, MSI2, MSL2, MSN, MSRB1, MT-CO1, MT-CO2, MT-CO3, MT-ND4, MT1E, MT1F, MT2A, MTFR1L, MTHFD2L, MTLN, MTO1, MTPN, MVP, MX2, MXD4, MYADM, MYC, MYD88, MYDGF, MYH9, MYL12A, MYL6, MYLIP, MYO1F, MYO1G, MZT2A, MZT2B, N4BP2L1, N4BP2L2, NAA38, NAAA, NABP2, NACA, NADK, NAGA, NAGK, NAMPT, NANS, NAP1L1, NAP1L4, NAPRT, NASP, NAXE, NBEAL1, NCBP2, NCBP2AS2, NCF1, NCF2, NCK2, NCOA4, NCR3, NDFIP1, NDUFA1, NDUFA11, NDUFA12, NDUFA13, NDUFA3, NDUFA5, NDUFA6, NDUFA8, NDUFAB1, NDUFAF3, NDUFAF8, NDUFB1, NDUFB2, NDUFB4, NDUFB5, NDUFB7, NDUFC2, NDUFS2, NDUFS5, NDUFS6, NDUFS7, NDUFS8, NDUFV2, NEK7, NELL2, NEMF, NENF, NFATC3, NFKBIA, NFKBIZ, NFU1, NHP2, NICOL1, NIPAL3, NKG7, NME3, NMT2, NOL11, NOL12, NOL7, NOP10, NOP53, NOP58, NOSIP, NOTCH2, NPC2, NPDC1, NPM1, NPM3, NPRL2, NPRL3, NQO2, NRDC, NRGN, NSA2, NSD3, NSMCE3, NT5C3A, NUB1, NUCB2, NUCKS1, NUCLEOLIN, NUDCD2, NUDT16, NUP214, NUTF2, OAS1, OAS2, OASL, OAZ1, OCIAD1, OCIAD2, ODC1, ODF2L, OFD1, OGFRL1, OPTN, ORAI1, ORAI2, ORMDL1, ORMDL3, OS9, OSCAR, OSER1, OST4, OSTC, OTUB1, OTUD1, OXNAD1, P2RY10, P2RY8, PA2G4, PABPC1, PACSIN2, PAFAH1B3, PAG1, PAIP2, PAK1, PAN3, PAPOLA, PARK7, PARP1, PARP10, PARVB, PARVG, PASK, PATL2, PBXIP1, PCBP1, PCED1B, PCM1, PCMTD1, PCNP, PCSK7, PDCD10, PDCD2, PDCD4, PDCD5, PDCD7, PDE4D, PDE7A, PDIA4, PDIA6, PDK1, PDLIM2, PDZD11, PEBP1, PEDS1, PEPD, PET117, PEX19, PFDN1, PFDN5, PFKL, PFN1, PGAM1, PGD, PGLS, PGRMC1, PGRMC2, PHACTR1, PHAX, PHB1, PHB2, PHF1, PHF20L1, PHPT1, PHYKPL, PIK3AP1, PIK3CD, PIK3IP1, PIK3R1, PILRA, PILRB, PIM1, PIM2, PIN1, PIP4K2A, PIP4P2, PKM, PLA2G12A, PLAAT4, PLAC8, PLAUR, PLBD1, PLEK, PLEKHB1, PLEKHF1, PLEKHJ1, PLEKHO1, PLIN2, PLK3, PLP2, PLPBP, PLSCR1, PMAIP1, PMPCB, PMVK, PNISR, PNMA1, PNN, PNP, PNRC1, POLE4, POLR1D, POLR2C, POLR2G, POLR2I, POLR2K, POLR2L, POLR3GL, POMP, POP5, POP7, POU2F2, PPA1, PPBP, PPDPF, PPHLN1, PPIA, PPIB, PPIH, PPM1A, PPM1G, PPM1K, PPP1CA, PPP1R2, PPP1R35, PPP1R8, PPP2R1A, PPP2R5C, PPP3CC, PPP3R1, PPP4R3B, PPT1, PRAM1, PRCP, PRDM1, PRDM2, PRDX1, PRDX2, PRDX3, PRDX5, PRDX6, PRELID1, PRF1, PRKAR1A, PRKCD, PRKCH, PRKCSH, PRKD3, PRMT2, PRMT9, PRP4K, PRPF3, PRPF31, PRPF38B, PRR13, PRR4, PRR5, PRR7, PRRC2C, PRSS23, PSAP, PSMA4, PSMA5, PSMA7, PSMB1, PSMB10, PSMB3, PSMB4, PSMB6, PSMB8, PSMC5, PSMD12, PSMD8, PSME1, PSME2, PSTPIP2, PTGER2, PTGER4, PTGES3, PTMA, PTP4A1, PTPN12, PTPN18, PTPN22, PTPN4, PTPN6, PTPN7, PTPRA, PTPRC, PTPRCAP, PTPRE, PTTG1IP, PUM3, PYCARD, PYCR2, PYGL, PYHIN1, PYURF, QDPR, R3HDM4, RAB10, RAB11A, RAB11FIP1, RAB1B, RAB32, RAB37, RAB4A, RAB5C, RAB5IF, RAB8A, RABGAP1L, RAC1, RAC2, RACK1, RAD23A, RAD23B, RALB, RALY, RAN, RANBP1, RAP1B, RAP2B, RASA3, RASAL3, RASGEF1B, RASGRP1, RASGRP2, RASSF5, RBBP6, RBCK1, RBIS, RBM22, RBM23, RBM25, RBM3, RBM38, RBM4, RBM6, RBMX, RBP7, RBX1, RCAN3, RCN2, RCOR3, RCSD1, RDH11, REEP5, REPS1, RESF1, RETREG1, REX1BD, RFTN1, RGL4, RGS1, RGS10, RGS18, RGS19, RGS2, RHEB, RHNO1, RHOB, RHOC, RHOG, RHOH, RIC3, RIF1, RIN3, RINL, RIOK3, RIT1, RMDN1, RMND5A, RNASE2, RNASE6, RNASEH2B, RNASET2, RNF10, RNF11, RNF114, RNF125, RNF126, RNF13, RNF130, RNF135, RNF138, RNF139, RNF141, RNF149, RNF167, RNF181, RNF213, RNF4, RNF40, RNF8, RNH1, RNPS1, RORA, RPA1, RPAP2, RPF1, RPL10, RPL10A, RPL11, RPL12, RPL13, RPL13A, RPL14, RPL15, RPL17, RPL18, RPL18A, RPL19, RPL21, RPL22, RPL23, RPL23A, RPL24, RPL26, RPL27, RPL27A, RPL28, RPL29, RPL3, RPL30, RPL31, RPL32, RPL34, RPL35, RPL35A, RPL36, RPL36A, RPL36AL, RPL37, RPL37A, RPL38, RPL39, RPL4, RPL41, RPL5, RPL6, RPL7, RPL7A, RPL8, RPL9, RPLP0, RPLP1, RPLP2, RPS10, RPS11, RPS12, RPS13, RPS14, RPS15, RPS15A, RPS16, RPS17, RPS18, RPS19, RPS2, RPS20, RPS21, RPS23, RPS24, RPS25, RPS26, RPS27, RPS27A, RPS27L, RPS28, RPS29, RPS3, RPS3A, RPS4X, RPS5, RPS6, RPS7, RPS8, RPS9, RPSA, RPSA2, RRAS2, RRP1B, RSAD2, RSL1D1, RSRP1, RSU1, RTF1, RTN3, RTN4, RTRAF, RUFY1, RUNX3, RUVBL1, RWDD1, RXRA, RXRB, S100A10, S100A11, S100A12, S100A4, S100A6, S100A8, S100A9, S1PR1, S1PR4, S1PR5, SAE1, SAFB2, SAMD3, SAMD9, SAMHD1, SAMSN1, SAP18, SARAF, SAT1, SAT2, SATB1, SBDS, SCAPER, SCIMP, SCML4, SCNM1, SCO2, SCOC, SCPEP1, SDCBP, SDHA, SDHC, SDHD, SEC11A, SEC14L1, SEC61B, SEC61G, SEC63, SECISBP2, SECTM1, SELENOH, SELENOK, SELENOM, SELENOS, SELENOT, SELL, SEMA4D, SERINC5, SERP1, SERPINA1, SERPINB1, SERPINB6, SERPINB9, SET, SF1, SF3A1, SF3B2, SF3B5, SF3B6, SFSWAP, SFXN1, SGK1, SH2D1A, SH2D2A, SH2D3A, SH3BGRL, SH3BGRL3, SH3KBP1, SH3YL1, SHISAL2A, SIAH2, SIDT2, SIGIRR, SIRPB1, SIRPG, SIRT7, SIT1, SIVA1, SKAP1, SLA2, SLAMF6, SLAMF7, SLBP, SLC10A3, SLC11A1, SLC16A3, SLC25A3, SLC25A38, SLC25A39, SLC25A5, SLC25A6, SLC2A3, SLC2A6, SLC31A2, SLC38A1, SLC39A3, SLC40A1, SLC43A2, SLC44A1, SLC44A2, SLC75A1, SLC7A7, SLFN5, SLIRP, SLTM, SMAD2, SMAGP, SMARCA5, SMC3, SMC6, SMCHD1, SMCO4, SMDT1, SMIM14, SMIM30, SMPD1, SNAP23, SNAP29, SNAP47, SNF8, SNN, SNRK, SNRNP200, SNRNP40, SNRNP70, SNRPA1, SNRPB, SNRPC, SNRPD1, SNRPD2, SNRPD3, SNRPE, SNRPF, SNRPG, SNU13, SNX10, SNX2, SNX3, SNX9, SOCS1, SOCS3, SOD1, SOD2, SON, SP100, SP110, SPAG7, SPCS1, SPG21, SPI1, SPINT2, SPN, SPNS1, SPOCK2, SPON2, SPTAN1, SPTLC2, SQSTM1, SRGN, SRI, SRM, SRP19, SRRM1, SRRT, SRSF10, SRSF2, SRSF3, SRSF5, SRSF7, SSBP1, SSBP2, SSNA1, SSR2, SSR3, SSU72, ST13, ST6GALNAC6, STARD3NL, STAT1, STAT2, STAT4, STAU1, STIM1, STING1, STK10, STK17A, STK17B, STK24, STK38, STK40, STMN1, STMN3, STMP1, STOM, STOML2, STRADB, STRAP, STT3B, STX11, STX7, STXBP2, SUCLG1, SUCLG2, SUGP1, SULT1A1, SUMF2, SUMO1, SUN2, SUPT16H, SUPT3H, SUPT4H1, SUPT7L, SUSD3, SVIP, SYMPK, SYNE2, SYNGR2, SYNJ2BP, SYS1, SYTL1, SYTL3, TACC3, TAF1D, TAGAP, TAGLN2, TALDO1, TANGO2, TANK, TAOK3, TAPBP, TAX1BP3, TBC1D10C, TBC1D15, TBC1D20, TBC1D4, TBCA, TBCB, TBCC, TBK1, TBPL1, TBX21, TBXAS1, TCEA1, TCEAL8, TCERG1, TCF7, TCF7L2, TCIRG1, TDP2, TECR, TERF2IP, TES, TESC, TFPT, TGFB1, TGFBI, TGFBR3, THAP11, THAP4, THBS1, THEM4, THEMIS, THEMIS2, THOC7, TIGIT, TIMM13, TIMP1, TIMP2, TIPE1, TKT, TLE5, TLK1, TLN1, TLR2, TMA7, TMBIM1, TMC6, TMC8, TMED10, TMEM106B, TMEM106C, TMEM109, TMEM123, TMEM126B, TMEM134, TMEM147, TMEM14A, TMEM156, TMEM167A, TMEM176B, TMEM205, TMEM219, TMEM243, TMEM263, TMEM50A, TMEM60, TMEM63A, TMEM70, TMEM80, TMEM87A, TMEM91, TMIGD2, TMOD3, TMSB10, TMSB4X, TMT1A, TNFAIP2, TNFAIP3, TNFAIP8, TNFRSF14, TNFRSF1A, TNFRSF1B, TNFRSF25, TNFSF10, TNFSF13B, TNIK, TNIP2, TNRC6B, TOB1, TOMM20, TOMM7, TOP1, TPD52, TPI1, TPM3, TPM4, TPR, TPST2, TPT1, TRA2A, TRABD, TRABD2A, TRADD, TRAF3IP3, TRAF5, TRAPPC1, TRAPPC2, TRAPPC6A, TRAT1, TREM1, TREX1, TRIB1, TRIM13, TRIM69, TSC22D4, TSEN54, TSG101, TSPAN17, TSPO, TSPYL2, TSTD1, TTC17, TTC19, TTC3, TTC39C, TUBA1A, TUBA1B, TUBA1C, TUBA4A, TUBB4B, TUT4, TXK, TXNIP, TYMP, TYROBP, U2SURP, UAP1, UBA52, UBA7, UBAC2, UBC, UBE2A, UBE2D1, UBE2D2, UBE2E3, UBE2F, UBE2H, UBE2L6, UBE2N, UBE2V1, UBE2V2, UBIAD1, UBL4A, UBTF, UBXN11, UBXN2A, UBXN6, UFC1, UFD1, UFM1, UIMC1, UNC119, UNC13D, UNC93B1, UPF3A, UQCRB, UQCRC1, UQCRC2, UQCRFS1, UQCRH, UQCRQ, USB1, USE1, USF2, USP10, USP11, USP18, USP47, UTP11, UXS1, UXT, VAMP2, VAMP5, VAMP7, VAMP8, VAPA, VAPB, VASP, VCAN, VCL, VDAC1, VDAC3, VIM, VMA22, VMP1, VPS28, VPS29, VPS35, VPS37B, VPS51, VSIR, WAPL, WARS1, WAS, WBP1L, WBP2, WDR1, WDR33, WDR43, WDR46, WDR54, WDR6, WIPF1, WSB1, XAF1, XBP1, XCL2, XPNPEP1, XRCC5, XRCC6, XRRA1, XTBD1, YBX1, YBX3, YDJC, YEATS4, YIF1B, YIPF4, YPEL5, YWHAB, YWHAE, YWHAH, YWHAQ, YWHAZ, ZAP70, ZBTB1, ZBTB20, ZBTB25, ZC3HAV1, ZCCHC17, ZCCHC7, ZCCHC9, ZCRB1, ZEB2, ZFAND2B, ZFAND3, ZFAND5, ZFAND6, ZFP36, ZFP36L1, ZFP36L2, ZNF148, ZNF331, ZNF385A, ZNF430, ZNF652, ZNF706, ZNF721, ZNF766, ZNF791, ZNF800, ZNF90, ZNHIT1, ZRANB2, ZYX
Column: 41598_2025_93872_MOESM8_ESM.xlsx-Megakaryocytes_MEGs-MEGs

Paper: PMC11914642 (part 3 of 4)
